Paper: PMC8806726
Source: Rummagene, which extracts columns of genes from supplementary tables. Genes are given as human symbols even where the study used another organism, and not in the table's order.

Column: KBIE_12_1945522.nxml--Gene_name
Caption: for STAD prognosis (Figure 3d). Thirty-four target genes were predicted using the TCMSP database (**Table 1**)  List of 34 triptolide targets and their respective UniProt Entry IDs and gene namesRELASTAT3VEGFABCL2FOSCDKN1APLAUTNFJUNCASP3TP53PTGS2STAT1CXCL8MCL1TGFB1IL2IFNGIL4XIAPDEFB4ACD80CXCR4BIRC3CD274IL23ACCR7CD1ACD40CD14C3VTCN1CD86MAPK8
Genes (34): BCL2 BIRC3 C3 CASP3 CCR7 CD14 CD1A CD274 CD40 CD80 CD86 CDKN1A CXCL8 CXCR4 DEFB4A FOS IFNG IL2 IL23A IL4 JUN MAPK8 MCL1 PLAU PTGS2 RELA STAT1 STAT3 TGFB1 TNF TP53 VEGFA VTCN1 XIAP
